Paper: PMC12752641
Source: Rummagene, which extracts columns of genes from supplementary tables. Genes are given as human symbols even where the study used another organism, and not in the table's order.

Column: ADVS-12-e00335-s001.docx-2-Genes
Genes (17): ACTB, ANPEP, APC, CCNB1, CCND1, CCNE1, CD24, CD44, CTNNB1, DVL1, DVL3, GAPDH, LEF1, MMP7, POU5F1, TCF7, THY1
